Paper: PMC10336139
Gene lists read by software from the paper's tables and supplementary files (Rummagene). Names were converted to human gene symbols, whatever the organism studied; row order is not kept.

Column: 41467_2023_39494_MOESM4_ESM.xlsx-4c-gene
Genes (2461): A2M, AASS, ABCA1, ABCA10, ABCA3, ABCA5, ABCB1, ABCB10, ABCB4, ABCC2, ABCC4, ABCD2, ABCG1, ABCG2, ABHD17B, ABHD18, ABHD5, ABL1, ABL2, ABLIM1, ABLIM2, ABRAXAS1, ABTB2, ABTB3, ACAD11, ACADSB, ACER2, ACO1, ACOT13, ACOT2, ACOXL, ACSL1, ACSL6, ACSM1, ACSM3, ACTA2, ACTR3C, ACTR8, ACVR1C, ACVR2A, ACYP2, ADAM19, ADAM22, ADAM23, ADAM28, ADAMTS10, ADAMTS17, ADAMTS3, ADAMTS6, ADARB1, ADARB2, ADCY9, ADGRA3, ADGRE2, ADGRE3, ADGRE5, ADGRG1, ADGRG5, ADGRG6, ADGRL3, ADGRV1, ADK, ADTRP, AEBP1, AEBP2, AFAP1, AFDN, AFF2, AFF3, AFG1L, AFG2A, AGAP1, AGBL2, AGBL3, AGBL4, AGER, AGK, AGL, AHDC1, AHI1, AHR, AHSP, AIF1, AIM2, AK5, AK8, AK9, AKAP11, AKAP12, AKAP5, AKAP6, AKAP7, AKR1C3, AKT3, AKTIP, ALAS2, ALCAM, ALDH1A2, ALDH1L2, ALG14, ALG6, ALK, ALKBH3, ALKBH8, ALOX5, ALPK1, ALS2, AMDHD1, AMMECR1, AMN1, AMY2B, AMZ1, ANGEL1, ANGPT1, ANGPT2, ANGPTL1, ANK1, ANK3, ANKAR, ANKDD1A, ANKDD1B, ANKRD26, ANKRD28, ANKRD31, ANKRD33B, ANKRD46, ANKRD55, ANKRD6, ANKRD9, ANKS1B, ANKS3, ANKUB1, ANLN, ANO5, ANO9, ANPEP, ANXA1, AOAH, AP1AR, AP1S3, AP3M2, AP4E1, AP4S1, APBA1, APBA2, APBB2, APLF, APOBEC3D, APOLD1, APP, AQP11, AQP9, AREG, ARFIP1, ARHGAP10, ARHGAP11B, ARHGAP12, ARHGAP22, ARHGAP24, ARHGAP32, ARHGAP42, ARHGAP6, ARHGAP8, ARHGEF10, ARHGEF12, ARHGEF28, ARHGEF3, ARID5B, ARL13B, ARL4A, ARL6, ARMC2, ARMCX4, ARMCX5-GPRASP2, ARMH4, ARPP21, ARRDC4, ARRDC5, ARSK, ART4, ASB7, ASCC1, ASPH, ASPHD1, ASPM, ASTL, ASTN2, ATAD2, ATAD5, ATF1, ATF3, ATF7IP2, ATG14, ATG4C, ATL1, ATOSA, ATP10A, ATP10D, ATP13A4, ATP1B3, ATP2B1, ATP6V1C1, ATP8A1, ATP8A2, ATP8B1, ATP8B2, ATP8B4, ATP9A, ATRNL1, AUTS2, AVEN, AXIN2, AZU1, B3GALNT2, B3GAT1, B3GLCT, B4GALNT3, B4GALT6, BAALC, BACE2, BACH2, BAHCC1, BAIAP3, BANK1, BARD1, BASP1, BATF, BBIP1, BBOF1, BBS10, BBS4, BBS9, BCAR3, BCAS4, BCDIN3D, BCKDHB, BCL11A, BCL11B, BCL2, BCL2L1, BCL2L14, BCL7A, BCL9, BCL9L, BCLAF3, BEND4, BEST3, BICC1, BICD1, BICDL1, BIRC3, BLK, BLNK, BLVRB, BMERB1, BMP2K, BMP6, BMPR1A, BMPR2, BNC2, BNIP3L, BPGM, BPNT1, BRCA2, BRIP1, BRMS1L, BSG, BTBD3, BTBD8, BTD, BTK, BTLA, BTN2A2, BTN3A1, C2, C2CD3, C5, C5AR1, CA1, CA13, CA2, CA3, CA8, CAB39L, CABYR, CACHD1, CACNA1A, CACNA1C, CACNA1D, CACNA2D2, CACNB1, CACNB2, CACNB4, CADM1, CALCB, CALCRL, CALD1, CALN1, CAMK2D, CAMK4, CAMSAP2, CAND2, CAPS2, CARD11, CARMIL1, CASK, CASS4, CAT, CATSPER2, CATSPERB, CATSPERE, CATSPERG, CBLB, CBR4, CC2D2A, CC2D2B, CCDC102B, CCDC112, CCDC122, CCDC125, CCDC138, CCDC141, CCDC146, CCDC152, CCDC171, CCDC175, CCDC180, CCDC191, CCDC192, CCDC30, CCDC50, CCDC7, CCDC73, CCDC92, CCL28, CCL3, CCL4, CCL4L2, CCL5, CCNE2, CCNG2, CCNJL, CCR4, CCR6, CCR7, CCSER1, CD109, CD160, CD19, CD2, CD200, CD200R1, CD22, CD226, CD24, CD247, CD274, CD28, CD36, CD38, CD3D, CD3G, CD40, CD52, CD6, CD69, CD7, CD70, CD72, CD74, CD79B, CD83, CD86, CD8A, CD8B, CD96, CDC14A, CDC14B, CDC25C, CDC27, CDC37L1, CDC42BPA, CDC42BPB, CDC42BPG, CDCA2, CDH1, CDH12, CDH13, CDH26, CDH4, CDHR3, CDK14, CDK6, CDK7, CDK8, CDKL1, CDKL3, CDKL5, CDKN1C, CDKN2A, CDNF, CDON, CDR2, CDRT4, CEACAM1, CEACAM21, CECR2, CELF6, CELSR1, CEMIP, CEMIP2, CENPE, CENPF, CENPP, CEP112, CEP126, CEP128, CEP162, CEP44, CEP70, CEP78, CEP83, CEP89, CEP97, CERS4, CFAP161, CFAP299, CFAP44, CFAP97, CFD, CFH, CGRRF1, CHCHD6, CHD7, CHI3L2, CHIC1, CHM, CHML, CHMP7, CHN1, CHODL, CHPT1, CHRM3, CHRM5, CHST15, CHST7, CHSY3, CIITA, CIMAP2, CIT, CLCN3, CLCN4, CLDN12, CLEC12A, CLEC17A, CLEC4C, CLEC4E, CLEC7A, CLIC2, CLIC3, CLIC4, CLIC5, CLIP2, CLMN, CLMP, CLNK, CLOCK, CLVS1, CLYBL, CMKLR1, CMTM3, CMTM7, CMTM8, CNIH3, CNKSR2, CNNM2, CNR2, CNTNAP2, COBLL1, COCH, COG6, COL19A1, COL23A1, COL24A1, COL4A3, COL4A4, COL5A2, COL6A2, COLGALT2, COLQ, COPG2, CORO2A, CORO2B, CPA6, CPB1, CPEB4, CPED1, CPLANE1, CPM, CPNE5, CPOX, CPPED1, CPS1, CPVL, CR1, CR1L, CR2, CRACR2A, CRADD, CRB1, CREB5, CRHBP, CRIM1, CRISPLD2, CROCC, CROT, CRPPA, CRYBG1, CRYBG2, CRYGS, CRYZ, CSF1R, CSF3R, CSGALNACT1, CSMD1, CST3, CST7, CTLA4, CTNNA3, CTNND2, CTSO, CTSW, CUBN, CUX2, CX3CR1, CXCL2, CXCL3, CXCL8, CXCR5, CYBB, CYP2R1, CYP46A1, CYP7B1, CYREN, CYSLTR1, CYSLTR2, CYTH3, CYYR1, DAB1, DACH1, DAPK1, DAPK2, DARS2, DBN1, DBT, DCAF17, DCBLD1, DCLK2, DCP1B, DCUN1D1, DDR2, DDX19B, DDX60, DEGS2, DENND2A, DENND2C, DENND5B, DEPDC1B, DEPDC4, DEPDC5, DET1, DFFB, DGKG, DGKH, DGKI, DHRS3, DHRS7B, DHTKD1, DHX32, DHX57, DIAPH3, DIMT1, DIP2C, DIPK1A, DIPK2A, DISC1, DISP1, DIXDC1, DKK3, DLEU7, DLG2, DLG3, DLG5, DLGAP1, DLGAP5, DMD, DMGDH, DMPK, DMTN, DMXL2, DNAH10, DNAH11, DNAH12, DNAH14, DNAH6, DNAH7, DNAH8, DNAH9, DNAJC10, DNAJC16, DNAJC18, DNAJC24, DNAJC6, DNM3, DNMT3B, DOCK1, DOCK3, DOCK4, DOCK5, DOCK6, DOCK9, DOK6, DPF3, DPH6, DPP10, DPP4, DPY19L3, DPY19L4, DRAM1, DRAM2, DRAXIN, DSCAML1, DSE, DST, DTD1, DTHD1, DTL, DTNB, DTWD2, DTX1, DTX4, DUOX1, DUSP16, DUSP2, DUSP4, DYNC2H1, DYSF, DZANK1, DZIP3, E2F5, E2F7, EAF1, EAF2, EBAG9, EBF1, ECT2, ECT2L, EDAR, EDARADD, EEF1AKMT1, EFCAB10, EFCAB11, EFCAB13, EFCAB5, EFCAB7, EFHC1, EFHC2, EFL1, EFNA5, EGLN3, EGR1, EHD3, EIF2AK1, EIF2AK3, EIF2B3, ELANE, ELL2, ELMOD2, ELOVL4, ELOVL6, ELP4, EMCN, EML2, EML5, EML6, EMSY, ENAH, ENC1, ENPP2, ENPP4, ENTPD1, EOMES, EPB41L2, EPB41L3, EPB41L4A, EPB41L5, EPB42, EPHA4, EPHB1, EPHX1, EPM2A, EPN2, EPS8, EPSTI1, ERBB2, ERBB4, ERCC8, ERFL, ERG, ERMAP, ERMN, ERMP1, ERN1, ERP27, ESPN, ESR1, ESR2, ETAA1, EVA1C, EVC2, EXOC6B, EXPH5, EXT1, EYA2, EYS, F13A1, F2R, F5, F8, FAAH2, FADS3, FAM111B, FAM117B, FAM120C, FAM135A, FAM13A, FAM151B, FAM156A, FAM169A, FAM174A, FAM184A, FAM184B, FAM185A, FAM199X, FAM222B, FAM227B, FAM228B, FAM241A, FAM24B, FAM3C, FAM81A, FANCC, FANK1, FAR2, FARP1, FAS, FAT4, FAXDC2, FBN1, FBN2, FBXL13, FBXL2, FBXO10, FBXO25, FBXO28, FBXO30, FBXO32, FBXW8, FCAR, FCER1G, FCER2, FCGR3A, FCHO1, FCHO2, FCHSD2, FCMR, FCN1, FCRL1, FCRL2, FCRL3, FCRL5, FCRL6, FECH, FGD4, FGF13, FGGY, FHAD1, FHDC1, FHIT, FIG4, FILIP1L, FKTN, FLACC1, FLCN, FLT1, FLT3, FMN1, FMNL2, FMO4, FMO5, FNBP1L, FOS, FOSB, FOXO1, FOXO3, FREM1, FRMD3, FRMD4A, FRMD4B, FRMD5, FRMPD3, FRY, FSIP1, FSIP2, FUT8, FYN, G0S2, GAB1, GAB2, GABPB1, GADD45B, GALC, GALM, GALNT14, GALNT3, GALNT5, GALNT8, GALNTL6, GAN, GANC, GAPT, GAREM1, GARNL3, GAS2, GAS2L3, GAS7, GATA3, GBP1, GBP3, GBP5, GCFC2, GCH1, GCLC, GCLM, GCNA, GCNT1, GCNT2, GCNT4, GCSAM, GDAP1, GEMIN2, GEN1, GFOD1, GFOD2, GIN1, GIPC2, GIPR, GKAP1, GLCCI1, GLCE, GLIS3, GLMN, GLT1D1, GMPR, GNAI1, GNAL, GNAO1, GNB5, GNE, GNG7, GNPDA2, GPA33, GPAT3, GPC5, GPD1L, GPHN, GPLD1, GPM6A, GPM6B, GPR137C, GPR155, GPR160, GPR173, GPR174, GPR18, GPR180, GPR183, GPR19, GPR68, GPRIN3, GRAMD1B, GRAMD1C, GRAMD2B, GRAP2, GREB1, GREB1L, GREM2, GRID2IP, GRIK1, GRIK4, GRIP1, GRK3, GRK5, GRK7, GSDMB, GSTCD, GSTO2, GTF2E1, GTF2H1, GTF2IRD1, GTF2IRD2, GUCY1A1, GVQW3, GYPA, GYPB, GYPC, GYPE, GZMA, GZMB, HABP4, HAVCR2, HBA1, HBD, HBM, HCFC2, HCK, HCST, HDAC9, HDGFL3, HDHD2, HDX, HEATR4, HECTD2, HECTD4, HEG1, HELB, HEMGN, HERC6, HHAT, HIBADH, HIP1, HIP1R, HIVEP1, HIVEP2, HIVEP3, HKDC1, HLA-DMB, HLA-DOA, HLA-DOB, HLA-DPA1, HLA-DPB1, HLA-DQA1, HLA-DQB1, HLA-DRA, HLA-DRB1, HLA-DRB5, HLCS, HLF, HMBS, HMGA2, HMGB2, HMMR, HNRNPLL, HOMER1, HOMER2, HPGD, HRK, HS2ST1, HS3ST3B1, HSF5, HSP90B1, HSPA1A, HSPA1B, HVCN1, ICA1L, ICAM1, ICOS, ID2, IDNK, IER2, IER5L, IFI30, IFI44, IFI44L, IFIT2, IFITM2, IFNG, IFNLR1, IFT38, IFT54, IFT56, IFT80, IFT88, IGF1R, IGF2BP2, IGF2BP3, IGFBP7, IGIP, IGLL1, IKBIP, IKZF2, IKZF3, IL12RB2, IL15, IL18R1, IL1B, IL1R1, IL1R2, IL1RAP, IL21R, IL23R, IL2RA, IL2RB, IL32, IL4I1, IL4R, IL7, IL7R, IMMP1L, IMMP2L, IMPG2, INKA2, INPP4B, INPP5F, INSIG2, INSL6, INSR, INTS12, INTS9, INVS, IPPK, IQCH, IQCJ-SCHIP1, IQCN, IRAK1BP1, IRAK2, IRAK3, IRF4, IRF8, IRGM, IRS1, IRS2, ITGA1, ITGA2, ITGA2B, ITGA3, ITGA6, ITGA9, ITGAX, ITGB1, ITGB3BP, ITK, ITPR1, ITPR3, ITSN1, JADE3, JAKMIP2, JAM3, JAZF1, JCHAIN, JDP2, JHY, JUNB, KALRN, KANK1, KANK2, KANSL1L, KATNAL1, KAZN, KBTBD12, KCNC1, KCNC4, KCNH8, KCNIP2, KCNIP4, KCNK10, KCNK13, KCNMB4, KCNN3, KCNQ3, KCNQ5, KCTD1, KCTD7, KDM1B, KDM5B, KEL, KHDC1, KHDRBS2, KHDRBS3, KIAA0040, KIAA0753, KIAA0825, KIAA1217, KIAA1328, KIAA1671, KIAA1958, KIF11, KIF14, KIF15, KIF18A, KIF18B, KIF20B, KIF21A, KIF26B, KIF27, KIF3A, KIF3B, KIF4A, KIF5C, KIFC3, KLF1, KLF4, KLF5, KLF8, KLHDC1, KLHL11, KLHL13, KLHL14, KLHL20, KLHL29, KLHL32, KLHL5, KLKB1, KLRB1, KLRC1, KLRC2, KLRC3, KLRC4, KLRD1, KLRF1, KLRG1, KLRK1, KMO, KNL1, KPNA5, KRABD5, KREMEN1, KYAT1, KYNU, LAMA2, LAMA5, LAMC1, LAMP5, LANCL3, LARGE1, LAX1, LCLAT1, LDAH, LDB2, LEF1, LEKR1, LENG9, LEPR, LEPROTL1, LGALS1, LGALS4, LGR4, LGR6, LHFPL2, LHFPL6, LIG4, LILRB1, LILRB2, LIMA1, LIMCH1, LIN52, LIN54, LIN7A, LIN9, LINGO2, LIPC, LLGL2, LMBRD2, LMO7, LNP1, LNX1, LNX2, LONRF3, LOXHD1, LOXL2, LPAR1, LPAR5, LPAR6, LPCAT2, LRFN2, LRGUK, LRIG1, LRMDA, LRP2BP, LRP6, LRRC1, LRRC23, LRRC27, LRRC28, LRRC39, LRRC63, LRRC69, LRRC7, LRRK1, LRRK2, LRRN1, LRRN2, LRRN3, LSAMP, LST1, LTB, LTBP1, LTBP2, LTK, LY86, LY9, LYN, LYPLAL1, LYST, LYZ, LZTFL1, MACC1, MACO1, MACROD2, MAF, MAFB, MAGED1, MAGI2, MAGI3, MAK, MALRD1, MAMDC2, MAML2, MAML3, MAMLD1, MAN1A1, MAN1C1, MANEA, MAP2, MAP2K6, MAP3K7CL, MAP3K9, MAP4K2, MAP7, MAP9, MAPK10, MAPK13, MAPT, MARCKS, MARK4, MAST2, MAST4, MB21D2, MBNL3, MBOAT2, MBTPS2, MC1R, MCC, MCF2, MCF2L, MCF2L2, MCOLN2, MCTP1, MCTP2, MCU, MDFIC, MEAK7, MECOM, MED12L, MEF2C, MEGF11, MEGF9, MEIKIN, MEIS1, MELK, METTL24, METTL25, MFHAS1, MGAM, MGAT4A, MGAT5, MGST1, MICAL2, MICAL3, MICALL1, MICU3, MID1, MID2, MINPP1, MIPEP, MKI67, MKRN2OS, MLLT3, MMD, MMP24, MMP28, MMRN1, MMS22L, MOB1B, MOB3B, MORC4, MOSMO, MPO, MPPED2, MPZL1, MPZL3, MRC1, MRC2, MREG, MRPS27, MRTFB, MS4A1, MS4A4E, MS4A7, MSI2, MSMO1, MSR1, MSRB3, MT-ATP6, MT-ATP8, MT-CO2, MT-CO3, MT-CYB, MT-ND1, MT-ND2, MT-ND3, MT-ND4, MT-ND4L, MT-ND5, MT-ND6, MT2A, MTA3, MTAP, MTCL3, MTCP1, MTERF1, MTFMT, MTMR1, MTMR2, MTMR7, MTMR8, MTRF1, MTSS1, MTUS1, MVB12B, MXI1, MYB, MYBL1, MYEF2, MYH10, MYH11, MYLK, MYLK4, MYO16, MYO18B, MYO1B, MYO1C, MYO1D, MYO1E, MYO3B, MYO5B, MYO6, MYOM1, MYOM2, MYRIP, MZB1, NAALADL2, NAMPT, NAPEPLD, NARS2, NAV1, NAV2, NBEA, NBPF15, NCALD, NCAM1, NCEH1, NCK2, NCKAP1, NCKAP5, NCOR2, NCR1, NDRG3, NDUFAF2, NEB, NECAB1, NECTIN3, NEDD4L, NEGR1, NEIL1, NEK1, NEK10, NEK11, NELL2, NEO1, NETO1, NETO2, NEXMIF, NFIA, NFKBIA, NFKBIZ, NHEJ1, NHLRC2, NHSL1, NIBAN1, NIBAN3, NICN1, NIPA1, NIPAL1, NIPAL2, NKAIN2, NKD1, NKG7, NKIRAS1, NLGN1, NLRC3, NLRP2, NLRP3, NME7, NMNAT3, NMRK1, NMT2, NMUR1, NNMT, NOL4L, NOXRED1, NPAS2, NPC1, NPIPB11, NPL, NPR3, NR3C2, NR4A2, NR4A3, NR6A1, NRCAM, NREP, NRG1, NRG4, NRIP1, NRP1, NRXN3, NSUN7, NT5DC1, NT5E, NTNG1, NUBPL, NUDT13, NUDT4, NUF2, NUGGC, NUP210L, NUSAP1, NXN, OAS2, ODF2L, OLR1, OPHN1, OPN3, OPRM1, ORC5, OSBP2, OSBPL10, OSBPL5, OSGEPL1, OTUD7A, OTUD7B, OVOL2, P2RX5, P2RY10, P2RY14, P3H2, P4HA3, PACRG, PADI4, PAFAH2, PALLD, PAM, PANX1, PAPOLG, PAPSS2, PARD3, PARD3B, PARD6B, PARD6G, PARM1, PARP11, PARP15, PARP16, PARP8, PARPBP, PATJ, PATL2, PAWR, PAX5, PBX1, PBX3, PBX4, PCBP3, PCDH9, PCED1B, PCNX2, PCSK5, PCSK6, PCYOX1, PDE3B, PDE4B, PDE4D, PDE5A, PDE7B, PDE8B, PDE9A, PDGFD, PDHX, PDK1, PDLIM1, PDP2, PDZD2, PEBP4, PECAM1, PECR, PELI1, PELI2, PER3, PEX13, PEX3, PEX7, PGAP1, PGGHG, PGM1, PGM3, PHACTR1, PHACTR2, PHC1, PHEX, PHLDB2, PHLPP2, PHTF1, PHTF2, PIGK, PIGL, PIGU, PIK3C2B, PIK3R3, PILRA, PIP5K1B, PITPNC1, PITPNM2, PIWIL2, PKD1L1, PKD1L3, PKD2L2, PKIA, PKIB, PLAGL1, PLAUR, PLBD1, PLCB1, PLCB4, PLCE1, PLCG1, PLCL1, PLCXD2, PLD1, PLD4, PLD5, PLEKHA1, PLEKHA2, PLEKHA5, PLEKHA8, PLEKHG1, PLEKHG2, PLEKHG3, PLEKHH2, PLGRKT, PLPP1, PLPP5, PLS1, PLSCR4, PLXDC2, PLXNA3, PMEPA1, PMS1, PNO1, PNPLA7, POC1B, POLA1, POLH, POLI, POLQ, POLR1B, POLR3A, POLR3B, POMT1, POU2AF1, POU2F2, PPARG, PPFIBP1, PPIL3, PPIP5K1, PPM1E, PPM1L, PPM1N, PPME1, PPP1R13B, PPP1R16B, PPP1R9A, PPP2R2B, PPP2R3A, PRAG1, PRC1, PRDM1, PRDM5, PRDM8, PRDX2, PRELID2, PREX2, PRG2, PRH1, PRICKLE1, PRIMPOL, PRKAR2B, PRKCA, PRKCE, PRKCH, PRKCQ, PRKCZ, PRKD1, PRKG1, PRKG2, PRKN, PRLR, PROCR, PROK2, PROM1, PRPF40B, PRR5L, PRRC1, PRTFDC1, PRTN3, PSAP, PSAT1, PSD3, PTCD2, PTCH1, PTCH2, PTGDR, PTGDS, PTGS2, PTH2R, PTPDC1, PTPN12, PTPN13, PTPN22, PTPN4, PTPRD, PTPRE, PTPRG, PTPRK, PTPRM, PTPRO, PTPRS, PTTG1, PUDP, PUS10, PXDNL, PXYLP1, PYHIN1, PZP, QKI, QRICH2, QRSL1, QTMAN, RAB11FIP1, RAB20, RAB26, RAB27B, RAB28, RAB30, RAB31, RAB3IP, RAB9A, RAD17, RAD52, RAD9B, RADX, RAI14, RALGPS1, RALGPS2, RANBP10, RANBP17, RAP1GAP2, RAPGEF2, RAPGEF4, RAPGEF5, RAPH1, RASA3, RASAL2, RASD1, RASGRF2, RASGRP1, RASGRP3, RBAK, RBFOX1, RBFOX3, RBM20, RBM44, RBM47, RBMS3, RBPMS, RCAN2, RCAN3, RCBTB1, RECK, RELN, RETREG1, RFC3, RFESD, RFLNA, RFX2, RGCC, RGL1, RGMB, RGS1, RGS17, RGS2, RGS3, RGS5, RGS6, RGS7, RGS9, RHAG, RHBDD1, RHBDF2, RHCE, RHD, RHEX, RHOBTB1, RHOH, RIC3, RIC8B, RIGI, RILPL1, RILPL2, RIMKLB, RIMS3, RIN2, RIPK2, RIPOR3, RMDN2, RMND1, RMP64, RNF125, RNF130, RNF141, RNF144A, RNF144B, RNF150, RNF152, RNF157, RNF175, RNF19A, RNF212, RNF220, RNF24, RNF43, RNFT2, RNLS, ROBO1, ROR1, ROR2, RORA, RP9, RPGRIP1L, RPH3AL, RPP38, RPS6KA2, RRAS2, RRM2, RRM2B, RRP12, RSAD2, RSPH3, RTKN2, RTN1, RTN2, RTN4IP1, RUBCN, RUBCNL, RUNDC3B, RUNX2, RYR3, S100A4, S100A8, S100A9, S100Z, S1PR1, S1PR5, SAMD12, SAMD3, SAMD4A, SAMD8, SAMD9, SAMSN1, SAMTOR, SASH1, SAT1, SATB2, SAV1, SAXO1, SAXO2, SBK1, SCART1, SCD5, SCGB2B2, SCLT1, SCLY, SCMH1, SCML2, SCML4, SCN3A, SCN8A, SCN9A, SCRN3, SCYL3, SDK1, SDK2, SEC22A, SEC23A, SEC24D, SECISBP2L, SEL1L3, SELENBP1, SELENOP, SELL, SEMA3A, SEMA3C, SEMA4B, SEMA6A, SERAC1, SERGEF, SERINC5, SERPINA1, SERPINB2, SERPINB9, SERPINF1, SERPINI1, SERPINI2, SESN3, SETBP1, SETDB2, SEZ6L, SFMBT1, SGCE, SGCZ, SGK1, SGMS2, SGO1, SGO2, SGPL1, SGPP1, SGPP2, SGSM1, SH2D1A, SH2D1B, SH2D2A, SH2D4B, SH3D19, SH3RF3, SH3YL1, SHISAL2A, SHLD1, SHOC1, SIDT1, SIGLEC10, SIMC1, SIPA1L1, SIPA1L3, SIRPD, SIRPG, SKAP1, SLA2, SLAIN1, SLAMF1, SLAMF6, SLAMF7, SLC11A1, SLC13A3, SLC14A1, SLC15A2, SLC15A4, SLC16A1, SLC16A10, SLC16A14, SLC16A9, SLC18B1, SLC22A1, SLC22A15, SLC22A16, SLC22A23, SLC23A1, SLC24A1, SLC24A3, SLC24A4, SLC25A17, SLC25A21, SLC25A37, SLC25A43, SLC25A53, SLC26A5, SLC2A1, SLC2A13, SLC2A3, SLC2A5, SLC30A4, SLC35D1, SLC35D4, SLC35E3, SLC35F2, SLC35F3, SLC35G1, SLC35G2, SLC36A1, SLC37A3, SLC38A11, SLC39A6, SLC39A8, SLC3A1, SLC40A1, SLC41A2, SLC43A2, SLC44A1, SLC44A2, SLC46A3, SLC49A4, SLC4A1, SLC4A4, SLC4A5, SLC5A11, SLC6A16, SLC7A11, SLC8A1, SLC9A7, SLC9A9, SLC9B1, SLC9B2, SLCO4C1, SLCO5A1, SLFN12, SLFN12L, SLIT3, SMAD1, SMAD7, SMAGP, SMC1B, SMC4, SMIM14, SMIM3, SMIM35, SMIM8, SMYD2, SNCA, SNED1, SNTB2, SNTG2, SNX24, SNX25, SNX9, SOBP, SOD2, SORBS1, SORBS2, SORCS3, SOX4, SOX5, SOX6, SP140, SP4, SPAG1, SPAG16, SPAG17, SPATA1, SPATA6, SPATA7, SPATA9, SPATS2, SPATS2L, SPDYA, SPECC1, SPEF2, SPIB, SPIRE1, SPIRE2, SPOCK1, SPOCK3, SPON1, SPON2, SPRED1, SPRYD7, SPSB1, SPTA1, SPTB, SPTBN1, SPTBN4, SPTLC3, SRGN, SSBP2, SSPN, ST18, ST3GAL5, ST6GALNAC3, ST8SIA1, ST8SIA6, STAG3, STAM, STAMBPL1, STAP1, STARD13, STARD9, STAT4, STEAP1B, STIL, STK31, STK32B, STK33, STMN1, STOM, STPG2, STRADB, STRBP, STS, STX7, STXBP4, STXBP5, STXBP6, STYK1, STYX, SUGCT, SULF2, SULT2B1, SUPT3H, SUSD4, SWAP70, SWT1, SYCP2, SYCP3, SYK, SYN3, SYNE1, SYNE2, SYNJ2, SYNPO2, SYT1, SYT11, SYT17, SYTL2, SYTL3, SYVN1, TAFA1, TAFA2, TANC2, TATDN1, TBC1D12, TBC1D19, TBC1D30, TBC1D31, TBC1D32, TBC1D4, TBC1D8, TBC1D9, TBCEL, TBP, TBX21, TBXAS1, TC2N, TCAIM, TCEANC2, TCF3, TCF4, TCF7L2, TCL1A, TCP11L2, TCTN1, TCTN3, TDP2, TDRD3, TDRKH, TECPR2, TENM1, TENT5A, TENT5C, TESK2, TESPA1, TET1, TEX14, TEX9, TFDP2, TFEC, TFPI, TFRC, TGFA, TGFB2, TGFBR3, THAP6, THAP9, THBS4, THEM4, THEMIS, THRB, THUMPD1, TIAM1, TIAM2, TIFA, TIGAR, TIGIT, TJP3, TLCD4, TLE1, TLN2, TLR10, TLR2, TMCC2, TMCC3, TMED3, TMED6, TMED8, TMEFF1, TMEM106B, TMEM107, TMEM116, TMEM117, TMEM131L, TMEM154, TMEM156, TMEM163, TMEM170B, TMEM182, TMEM184C, TMEM192, TMEM200A, TMEM220, TMEM232, TMEM263, TMEM38A, TMEM38B, TMEM45B, TMLHE, TMOD1, TMOD2, TMSB15B, TMTC2, TMTC3, TMX4, TNF, TNFAIP3, TNFRSF10A, TNFRSF10B, TNFRSF11A, TNFRSF13C, TNFRSF21, TNFRSF25, TNFRSF9, TNFSF8, TNIK, TNIP3, TNNI3K, TNR, TNS1, TNXB, TOGARAM2, TOM1L1, TOP1, TOP2A, TOP2B, TOX, TOX2, TP53INP1, TPD52, TPK1, TPRG1, TPST1, TPTE2, TPX2, TRABD2A, TRAF3IP2, TRAF5, TRAK2, TRAPPC13, TRAT1, TREM1, TRIB1, TRIB2, TRIM10, TRIM13, TRIM2, TRIM5, TRIM58, TRIO, TRMT11, TRMT1L, TRPC1, TRPM2, TRPM3, TRPS1, TSGA10, TSHR, TSHZ3, TSPAN13, TSPAN18, TSPAN33, TSPAN5, TSPAN9, TSTD2, TSTD3P, TTC12, TTC16, TTC21A, TTC22, TTC27, TTC28, TTC33, TTC38, TTC39B, TTC9, TTI2, TTLL1, TTLL11, TTLL7, TTPAL, TUBA8, TUBB6, TUBD1, TWSG1, TXK, TXLNB, TXNDC5, TYMP, TYROBP, TYW1B, UACA, UBASH3A, UBASH3B, UBE2E2, UBE2H, UBE2O, UBE3D, UBL3, UBTD2, UEVLD, UGCG, UGT8, UNC79, UPP2, UPRT, USF3, USP28, USP30, USP43, USP44, USP45, USP46, USP49, USP53, USP54, USP6NL, UST, VAMP4, VCAN, VGLL4, VIPR2, VNN1, VOPP1, VPS45, VSIG1, WARS2, WASF1, WBP2NL, WDFY3, WDFY4, WDPCP, WDR17, WDR19, WDR25, WDR27, WDR35, WDR49, WDR53, WDR64, WDR74, WHRN, WNK1, WNT2B, WNT5B, WRN, WWC2, WWOX, WWTR1, XAF1, XCL2, XG, XKR6, XKR9, XPNPEP3, XPO7, XRCC4, YARS2, YBX3, YES1, YPEL1, ZAP70, ZBP1, ZBTB10, ZBTB16, ZBTB2, ZBTB37, ZBTB38, ZBTB41, ZC2HC1A, ZC3H12B, ZC3H12D, ZC3H6, ZC4H2, ZCCHC14, ZCCHC3, ZCCHC4, ZCCHC7, ZDBF2, ZDHHC11B, ZDHHC13, ZDHHC14, ZDHHC23, ZEB1, ZFAND5, ZFAT, ZFP14, ZFP28, ZFP3, ZFP30, ZFP64, ZFP82, ZFPM2, ZFYVE16, ZFYVE28, ZFYVE9, ZHX2, ZHX3, ZKSCAN2, ZKSCAN7, ZKSCAN8, ZMAT1, ZMAT3, ZMYM1, ZNF107, ZNF117, ZNF133, ZNF136, ZNF14, ZNF141, ZNF154, ZNF155, ZNF16, ZNF169, ZNF208, ZNF225, ZNF227, ZNF235, ZNF248, ZNF251, ZNF253, ZNF254, ZNF268, ZNF280C, ZNF284, ZNF300, ZNF318, ZNF331, ZNF33B, ZNF341, ZNF345, ZNF346, ZNF347, ZNF354C, ZNF365, ZNF367, ZNF37A, ZNF383, ZNF385B, ZNF385D, ZNF398, ZNF41, ZNF418, ZNF420, ZNF429, ZNF439, ZNF441, ZNF45, ZNF451, ZNF461, ZNF468, ZNF470, ZNF483, ZNF484, ZNF486, ZNF490, ZNF507, ZNF521, ZNF525, ZNF527, ZNF528, ZNF532, ZNF540, ZNF546, ZNF549, ZNF559, ZNF565, ZNF566, ZNF567, ZNF568, ZNF569, ZNF570, ZNF571, ZNF585B, ZNF594, ZNF596, ZNF600, ZNF608, ZNF613, ZNF615, ZNF616, ZNF625, ZNF626, ZNF630, ZNF66, ZNF665, ZNF670, ZNF680, ZNF704, ZNF709, ZNF717, ZNF718, ZNF737, ZNF75D, ZNF763, ZNF77, ZNF771, ZNF780A, ZNF786, ZNF789, ZNF79, ZNF790, ZNF793, ZNF804A, ZNF816, ZNF821, ZNF827, ZNF829, ZNF831, ZNF84, ZNF844, ZNF850, ZNF891, ZNHIT6, ZSCAN12, ZSCAN30, ZSCAN5A, ZSWIM5
